Paper: PMC5707401 (part 1 of 5)
Source: Rummagene, which extracts columns of genes from supplementary tables. Genes are given as human symbols even where the study used another organism, and not in the table's order.

Column: 41598_2017_16695_MOESM2_ESM.xlsx-ARIH2_adapted_AP-Gene_names
Caption: AP, we analyzed its ability to identify the interaction partners of the well-characterized RBUL PRPF**1**  Supplementary Table 1
Genes (1597): SAE1 OCRL UBAP2L EXOSC8 ETHE1 DERL2 MYO1C MRPS2 PRKRA LARP4 TNRC18 LDHB ZNF281 SART3 IDH3G FAR1 DHTKD1 PIP4P1 SLC25A25 HNRNPC AAMP ACTR2 ZGPAT KIF18B BCS1L ARV1 METAP2 PGK1 SDF2L1 PDIA6 MRTO4 MATR3 TYSND1 AARS2 H3-7 NUBP2 MTO1 UTP4 RANBP1 SKIC2 PIP5K1A QNG1 DDX41 RANGAP1 KCMF1 ZCCHC8 SMPD4 FUS DPY30 PPP2R1A CUL3 SPART FASN NUP62 HSPA14 PI4KB MACROH2A1 DNAJC19 ARPC3 RPS19 STT3B YARS2 ATP12A SUMO2 COPB2 HIGD2A RNPEP DYNC1I2 YTHDF2 WDR6 MCM7 DLST DPF2 PSMC3 PRKCD ASB6 NAT10 PCID2 ASPSCR1 PPIH NOP58 DARS2 PCBP1 DDX19B QRICH1 ELOC RAB3GAP2 ESYT2 UCK2 ZC3HAV1 NUP188 CTNND1 NARS1 SLC25A36 MRPS35 KPNA3 RPP30 SDCBP RPS16 ZFR KPNA1 ABRAXAS2 HACD3 SERPINH1 ENO1 ZNF326 MRPL16 JAK1 ASPH FASTKD2 VPS16 OAT CBR3 GEMIN6 DOCK7 G6PD ACAD8 GSPT1 HK2 MPRIP MYO1B TES RMDN3 EIF6 ATP5MK PBRM1 RPL27A TRIM28 ARL1 MRPS23 CELF1 MRPS33 SLC35B2 SSR4 UBAC2 RAB10 TUBGCP3 MYO1D LRPPRC PRPS1 RPS3A AP2M1 SLAIN1 NTPCR RPS15A SON RBM14 JUP DUS3L THNSL1 MGAT2 UBXN1 ALDH7A1 PSMC5 CHP1 ILK PSMC4 ANK3 PIAS1 FAHD1 DDX50 KHDRBS1 ABHD14B HSD17B7 TOR1AIP2 CPSF7 ZNF638 LRRC47 ARHGDIA CDC42BPB PDXP RIOX2 ZMYM2 CWF19L1 H3C15 PFAS SLC25A4 NVL NOC2L ACAT1 DHX36 GALK1 CCT2 LIN28B ZFP91 PTPN2 WDR75 KIF2C PHB2 PWP2 NPLOC4 BCL7A EIF4A3 KPNA4 PDK1 PHGDH VPS33B SHMT1 XRCC6 TUBGCP2 ACOT7 TSLIG3B VWA8 FDPS FLOT1 INTS7 SRBD1 PSMA3 DPM1 LAMA1 ACTR3 CTBP2 SFXN2 DHX40 DDX39A RNF2 CHD7 HIGD1A RNH1 ATM EIF2B3 SLC25A12 TMEM165 RAB21 NAA15 METTL13 ACAA2 MRPL39 RPS20 PAPSS1 DDX23 COTL1 ACOT8 SNX17 MPG SAMM50 CUL5 C1QBP ACACA LIG3 RANBP2 ELAC2 CDC42 ECHDC1 MRPS27 CLPX DNAJB11 NEK7 PSMA1 HNRNPK POLR2I SLC2A1 FAM120A SNRPE PLCG1 RAB13 EML4 PKN1 MIPEP TUBB4B ASCC3 ROMO1 GSK3B UNC45A COQ8A VDAC1 COPZ1 HNRNPA0 PYGL NCOR1 CPNE3 RPL18A RARS2 AFG3L2 CBR1 MRPL45 SF3B1 CDC42EP1 CDC73 FARSA TRMT1L ARF5 RPL6 AK2 CTNNBL1 KYAT3 AKAP11 ANAPC1 PTCD3 PPM1F SNTB2 RPL12 LLGL1 CCT6A SRP54 SURF4 CCT4 PSMD2 LUC7L2 POLR2L CBLN4 PRKCA DSTN AGL DIAPH3 MTX1 NUBPL OTUB1 TMX1 YWHAG EEF2 ADAR H1-10 TLN2 PKM VIM IARS1 MMS19 DCTN6 PCCA ESRRA RPS11 AIMP2 NUP160 SMS CSDE1 SOCS1 HNRNPA2B1 DNAJC11 ZMYM4 ATAD3A SND1 BPHL TRABD TBC1D2B TAMM41 POLR2C PSMC6 ZMPSTE24 SEH1L NDUFS3 TP53RK CTPS2 NDUFS7 SRP68 EIF3F MRPS22 EPB41L3 HNRNPM C8orf82 DNAJA1 NUP88 POLR2E UFL1 PTMS MTCH2 SEC23B CD2BP2 MRNIP NACA RPL37 ACBD3 BCKDK SSR1 PAPSS2 RPS9 MLST8 RPS5 CHERP DCTN4 DYNLT1 TAF5L GNAI3 RPS8 PRKDC POLR3F TMEM223 NDRG1 LAS1L ACTB RELA EEF1G KIDINS220 MCM4 GATD1 RPS25 DDX20 SCFD2 SP1 RRBP1 ROS1 LBR BUB1B DYNC1LI1 ITPA HADHA RNF14 MRPS28 PRPF31 KIFBP ACP1 ODR4 NUCLEOLIN ERBIN BSG WDR18 GMPPB NUMB SETD1A LONP1 SMC3 MRPS34 TBCB ARIH2 RCC1L MAGED2 MFN2 TOP2A AP3S1 CALU DNAJB6 GATB RPN1 NEK9 TIMM50 LRRC59 PMPCB RACK1 EIF3M UBE3C SUCLG2 RBM39 TMEM11 IMPA1 EIF4A2 DCTN5 GNB1 CLK3 IMMT TFB1M WASHC4 ETFA RPL34 KIF2A EPRS1 MAD2L1 ANKFY1 NUP50 MSH3 GATD3 KPNB1 TMED10 L2HGDH NOP16 MRPL37 AFDN POLA1 OXCT1 RNF7 CREBZF HELZ SF3B2 HSDL1 IPO11 AARS1 PSMD3 KTN1 RUVBL2 ATP1B3 RPS12 RNF138 ADPRS NDUFA5 USP5 CHAMP1 NOP56 ATIC PGLS RPS28 GTPBP1 CAPN1 TRMT112 UTP6 AGK OPA1 MAP2K2 PI4KA BUB1 ZC3H4 HTATSF1 DDX49 UBE2M DAZAP1 MTIF2 CDIPT LUC7L3 TOR1AIP1 SNU13 NBAS ZBTB10 SFPQ KIF11 MRPL44 UHRF1 PPIL4 ARL2 RPL22 CDKN2AIP AP2A2 POLR1B IRAK1 ESD GNB1L RUVBL1 HNRNPDL FNDC3A MRPL15 CNOT1 SFXN3 ACSL4 DUS1L RNF113A RPS27 MRPL38 TARBP1 RAB7A GMPS HPRT1 DARS1 ANKLE2 ERLIN1 FKBP4 LPCAT1 ZFYVE9 AFG2B DHCR7 SNRPF SUPV3L1 NPM3 RRS1 OXSR1 BABAM1 EIF4E ACAT2 RPL10 ALAS1 OGDH ALDH1L1 TELO2 LIMD1 GYS1 DCP1A PPP1R8 OXNAD1 CAD ELOB DMD STT3A MSH2 MRPS24 ADPGK LIMD2 MTPAP DNMT1 HNRNPF CNP ADSL PMPCA H2BC26 RCN1 DSG1 SUCLA2 TP53 FIP1L1 COMT YME1L1 PRDX3 MRPS15 RFC5 TRUB1 KLC1 RPS29 RPLP2 FAF2 DBNL HDLBP HSP90AB1 MRE11 C6orf120 CASP7 BCCIP SEC16A TOP1 VCP UQCR10 PCCB TRIP6 USP48 SAFB GSTO1 U2AF2 GFM1 SMG8 HSDL2 NARS2 IDH3A GAPDH MRPS17 SKIC8 PRDX2 PRPF6 KARS1 CUL4B EXOSC10 TRIM24 PTGR3 ASS1 ZC3H18 TM4SF4 NUB1 ZNF598 RPS15 SLC25A22 DDX17 TTF2 PREB SF3B6 BCAP31 RPA3 SRP14 TRMT2B DCK LCMT1 PDIA3 NAXE FIS1 MIS18A AP2B1 HIP1R MTOR RPL14 COPB1 HSP90AA1 AHCY BCAS2 EXOC1 RHOT2 RAB14 SCAMP3 LARP4B ATG4B CBS ATAD1 NXF1 MTHFD1 ELOVL5 UROD TUBB3 PFKP FXR2 SLC30A9 YBX1 ANAPC7 SRPRA ILF2 L3MBTL3 TRIP13 CEP170 YOD1 LRBA ACO2 RPS6 SLC25A11 DDX5 NUP214 RPS18 SSR3 CCNT1 OXA1L FXR1 RPL38 FAU ARAF GNL3L TIMM29 PDK3 ASNS RPL35 NUP205 NCBP1 PDE12 CAMK2D ALDOA GFM2 PPP6R3 DDX21 ARPC1B SEC24B PKMYT1 NSDHL COX5B PDCD6IP MRPS30 NOSIP ALDH6A1 BAG2 TOMM20 ALDH16A1 HUWE1 CSRP2 RNF20 CAPNS1 SMARCA5 GSTK1 SEC22B RPS2 MRPS7 GTF3C4 COPG2 DHRS7B GRAMD1A PITRM1 MCCC2 UGDH RPL8 PYGB MYH9 TUBB6 PGP POLR2B MSI1 SPG7 GSTCD IDH3B PCBP2 PDS5B GLYR1 SEC23A RPL7A EWSR1 WDR70 LETM1 PSMB1 TBL1XR1 TIMMDC1 RPL30 PNKD ACAD11 CPSF6 DDX51 ANKHD1 POMGNT2 HNRNPA3 RPS17 ANLN SMC2 EIF3B GTF2I KPRP MTREX RPS7 SEC13 RCN2 MCM5 SPOUT1 RFC3 UBR4 FHL1 PSMD10 SLC27A4 HNRNPU PHB1 SMCHD1 PTPN1 RPTOR TOMM40 TRMT2A NDUFA8 PYCR2 RPS13 VAMP7 MTHFS CDC7 ARHGEF2 NUP93 CAPN2 PSMG2 MDC1 AIFM1 TIMM13 TIMM21 EIF2S1 CAND1 RPL23 NCBP2 DGKE TMTC3 CSTF1 NOL9 CTCF GAK SPAG9 MRPS12 TAF6L ATP5F1C SKP1 CTPS1 IFRD1 CLINT1 PRPF4 SEC61A1 EARS2 MAPRE2 ABCC1 OGA RAB39B CARS2 HNRNPL RTCA SRR CKAP5 ALG1 PGRMC1 FASTKD5 EDC4 AUP1 PLEKHA1 ZC3H7A EIF4H ACTR1A CPNE1 RPL17 UFSP2 EIF2B1 RDH14 EIF4A1 LSG1 CORO1C TOMM70 EIF2A CUL1 SPR TMEM43 TUBB2B PTDSS1 POLR1C BAZ1A WDR41 NKAP NT5C HNRNPH2 POLD1 NDFIP1 HACL2 PUM1 UQCRC1 HLA-B DDX39B POLR2H RECQL SNX27 RPL11 HIBCH SLC7A5 SRRT POLD2 CAPZA1 RAD21 LARS1 BCKDHA RPL3 PKP4 POLDIP3 RPL35A NDUFA10 MRPS9 GLS CLIC1 UTRN PC VDAC2 PLK1 CDC16 AKAP8L WDR3 GRSF1 PGM1 SLC25A24 MAGED1 PARK7 SAMHD1 TM9SF3 THOC6 XPO1 STRAP CDK12 NAA30 CDC27 GRHPR HAT1 SCML2 RPS3 LRWD1 MAGT1 TANC1 PDPR HNRNPAB GRWD1 GUF1 HAUS6 PFKM ATXN7L3B RPL9 DBT DNAJC3 CCT3 NUP85 MCCC1 USP9X TNPO3 TRMT5 ICMT STK10 MEMO1 FSCN1 RPL23A FUBP1 PPP1R12A ACTL6A IPO7 TUBB4A DFFB MAT2A ABHD16A CAMK2G RPL37A UPF1 RCC1 TRAM1 SUCLG1 KIF23 PCK2 EFTUD2 BUB3 MGARP HLTF NT5DC1 MTMR1 INTS9 HNRNPH1 NIPSNAP3A FAM76B SERBP1 VPS51 U2SURP FAM76A CIAO1 SLC25A20 SSBP1 SLK ZNF592 RPN2 PIGA ACADM THOC2 ILF3 CHD8 POLRMT RPL27 PRPSAP2 PPP1CA SLC25A3 THEM4 PDHB PPOX FDXR PLAA NBN RPL10A ATP2B1 ADARB2 RAB8A METTL15 SRP72 KIF5B NCLN ATP5PO SMC4 SLC25A19 COPG1 RAI14 EXOSC1 EIF2D ZC3H11A ASH2L SRSF3 TRAP1 ADNP DHX9 RDH11 DYNC1H1 ABCF3 NUP133 PYCR3 PSMC1 SNRNP200 NAA50 TMX2 RAB34 PKN2 TTK CTDNEP1 EEFSEC TUBB EIF3D AAAS HAX1 CDK5 STOML2 TRIM25 COPA POLR1A TBCD CBX5 DCAF7 VPS54 SRM CCDC47 ACADSB TPP2 DPYSL5 ARIH1 SHMT2 MRPL22 SNX9 EPB41 ATL3 MRPL23 FBL SUPT16H TUBB8 GNAI1 ANXA11 NCAPD3 PRPF8 PAXIP1 RPS4X PTGES3 PRMT3 DDI2 CLUH SFXN1 TRAF2 VTA1 CHTF18 PSMG1 HTATIP2 YWHAZ PNO1 CKB EMD FECH SLC35E1 GDAP1 RBM22 SCFD1 CDC37 LDHA PCNA TIAL1 DLD USP39 ZMYND8 TECR HDAC1 CLIC4 H1-0 DHX15 AP1M1 VIPAS39 HSP90B1 TARS1 SLC25A6 TRAPPC8 PAK4 SSRP1 NDUFS2 PRKCI CLPB WDR1 COQ8B INTS5 RB1 ALG2 DHX34 AHSA1 RABL3 ALYREF CMBL EIF4G1 RAN TBL2 CAPZB MOV10 MLLT11 GLDC FUBP3 CCT7 COPS2 SLC25A1 ADD1 RDH10 ATL2 SCRIB PARS2 PDLIM5 EXD2 EIF2S2 XRCC5 IDI1 POLD3 SSU72 LSM12 CBX3 ABCF2 NAP1L1 ALDH9A1 SBDS SLC3A2 ADSS2 SLC16A1 ATXN2 HBS1L YWHAQ IGF2BP1 UQCRC2 CCT8 GTF3C1 MAP2K3 STXBP3 SF1 NONO DHX30 AP1G1 TK1 OBI1 PGD LEMD3 NOLC1 FLNA TCP1 RAD50 SPTLC1 POLR2A MRPS26 DHRS4 AK6 GPR180 NUDT5 GFPT1 HK1 ELP1 U2AF1 ELAVL1 ATP1A1 AK4 BCKDHB NUP98 TUBB2A SFXN4 LAD1 IARS2 MINDY4 PGM3 USO1 SUGT1 GPT2 PTPMT1 HSPA4 UBE2G2 NPM1 SNRPD3 LMNB1 EIF4G2 RFC4 HADHB ZC3HAV1L QRSL1 NLE1 TMEM209 C2orf72 MAN1A1 RHOG SEC24C GANAB CANX GEMIN5 PNN CSE1L MCM3AP MRI1 TXNDC9 RRAGC HNRNPD DRG2 ARL8B KRT18 NUP155 HSPD1 RPS24 PPM1G HEATR1 IDH2 CDO1 PPP6C HSD17B12 SLC39A7 CDC20 FKBP8 HSD17B4 LYPLA1 NANS DCUN1D5 NDC1 DDX46 PSMB5 DSP BEND3 LPP UBR5 XRN1 RPL5 FERMT2 WDR12 NCKAP1 GTPBP8 YIPF5 ZC3HC1 NSF WARS1 LRRC40 MRPS25 DNAJB12 MRPL10 TP53BP2 DDX1 BABAM2 RTCB TADA2B ECH1 FARSB STAT1 ARF4 DLAT MRPL19 DDX6 RPL29 GNE ABCE1 PLOD1 RNF40 SLIRP SENP3 MRPS21 GNAI2 GNAS HDAC2 YWHAE VCL AIMP1 GCAT TSC2 SDF4 WDHD1 TUBA1C ALDH2 GSTZ1 MACROD1 SLC35F3 VPS35 TARS2 VPS26A ACTG1 RPL7 HSPA8 PSMD1 COPE ARPC1A ABCD3 HMOX2 ZNF451 PES1 SPTLC2 ATAD3B SLC25A15 CLASP2 PKN3 IK CPSF3 HELLS SMARCAD1 POLDIP2 HADH H1-4 PNPLA6 SGPL1 ATP2C1 MCM3 WDR5 RPS14 LAP3 RICTOR LENG8 DIMT1 TOMM22 RPL19 CLN6 AAR2 POLR3A TRAFD1 CCT5 DAP3 NMD3 DCTN2 ESYT1 TMEM201 ERP29 CEPT1 ALDH1L2 ARL13B RBBP5 YBEY DIAPH1 TMLHE GCN1 GTPBP4 MELK ACSL1 RPSA RPL32 NDUFV1 PARP1 ALDH5A1 GNL3 NUDT2 MSH6 SRPRB TMEM33 FOXRED1 TTC27 THOC5 RPL4 RPA1 CDK13 ATP5F1B EXOSC3 MRPL4 AP2A1 TRMT10C CPT1A ALDH18A1 ECHS1 P4HB TFAM BLVRA OSGEP SF3B3 VPS52 MCAT SORD EHD4 FEN1 GATAD2B WDR37 CNBP RRM1 POLR1D PDHX RPL13 COASY NLRX1 SNRPD1 SLC25A5 CCAR1 DNAJA2 WDR82 DNAJA3 RARS1 MDN1 PPA1 EPB41L2 NOM1 UCHL5 PRMT6 CTBP1 ALDH3A2 TMEM126A RBM17 VDAC3 SACM1L AGPS THOC3 EI24 UBL5 KIF1A RFC2 DHX29 NSUN2 NOAZFP IPO9 POLR3B RPS23 MRPS18B FLNC TARDBP SLC1A5 RPL15 MRPS5 SCP2 PCMT1 CLTC DNAJA4 NDUFS1 PDHA1 PAFAH1B1 HDDC2 ZMYM3 HSPA9 EP400 STXBP1 ACTR1B TOE1 TIA1 WAPL WDR59 PRPS2 RPS27L KDM2A TACO1 MGME1 SLC25A13 PHF6 SLC25A10 PAICS FBXL20 HSPA1A POLR3E RPL18 PUS1 PRPF19 RTF2 LRRC1 TIMM44 CDC45 ATP5F1A EEF1D ERAL1 ATP6V1H STX18 MED16 RPL24 VPS18 SLC1A3 RING1 TTLL12 AKAP1 CHCHD3 NCAPH CMAS NDUFA9 SNRPD2 RPL28 SEC31A GART UQCRQ ACLY HSPB1 CFL1 MRPL49 PSMA5 NUP37 ABCB10 RPL21 WRNIP1 MMUT PSMC2 ZFC3H1 LMNB2 MYCBP2 AP3D1 CYC1 DIS3 OSBPL8 ATP1B1 MT-CO2 MMGT1 INTS3 MRPL14 GTF3C5 PPP1CB CARM1 ARCN1 RPLP1 H4C1 CPS1 RO60 DYNLL1 PFN1 STAU1 ARL8A SMN1 GBF1 NFXL1 CCAR2 MYBBP1A TUFM ATP6V0D1 USP14 DDX47 GCLM ATP5F1D WDR11 MDH2 EDC3 INTS13 MTHFD1L ERP44 MRPS31 VARS1 RNASEH2A POGZ NAMPT EIF2AK2 ORC3 HDHD5 ELOVL1 USP33 CIAO2B PSMD4 COX7A2 MRPS14 STOM PHKA1 CYB5R3 PAF1 GTF3C3 PPIA IRS4 GNB2 NSUN4 UQCRH PYCR1 LIMS1 TXNDC17 NUP107 NOP2 MYO6 HSPA5 UCHL1 REPS1 PGAM5 THUMPD1 TBL3 MID1 MCM6 PA2G4 ERLIN2 SPG21 MARS2 MRPL12 GATA6 COXFA4 SMU1 ALDH1B1 TSFM PFKL APPL1 MKRN2 LAGE3 GRK6 ATP5IF1 EEF1B2 SNRPA1 SDHA SMC1A PELO NDUFA13 ZC3H15 ACSL3 RPL31 MAEA RPL36 ATP2A2 MIF RNPS1 CCNT2 DDOST

Column: 41598_2017_16695_MOESM2_ESM.xlsx-ARIH2_conventional_SILAC_AP-Gene_names
Caption: AP, we analyzed its ability to identify the interaction partners of the well-characterized RBUL PRPF**1**  Supplementary Table 1
Genes (1308): SUCLG2 AFG3L2 ATL1 MRPL45 THOC2 PGM1 ZC3H11A ESYT2 OPA1 ITCH MCM3AP RPL7 RPS13 TUBB2B ENTPD8 RPL6 PRKRA ETHE1 UQCRC1 TCF3 HNRNPA1 ATP2B1 MTHFD1L PRPF8 UCK2 ACLY MIF DDX50 GTPBP6 NAA15 BAZ1A IRAK1 RHOT2 UBXN1 SLC25A6 UBE2Z CAPN2 CASP7 VPS26A ASCC3 BAG2 NAA30 RPL27A GNB1 GAPDH CCT6A EEF2 PDHA1 CSRP2 CAMK2D CLIC4 GFPT1 SFXN1 DHX30 RNF7 PNO1 HNRNPDL HUWE1 PCCA MYBBP1A NDUFS2 MAPRE2 PFKM SERPINH1 KIF1A CPT1A PIK3R4 DDI2 MCAT AAR2 OXA1L EIF6 CTBP1 HIGD1A ABCD3 POLD3 TMEM11 LMNB1 PDS5A LRRC40 SSR3 BIRC6 RPP30 TUBB4A TOR1AIP2 CARS2 PHGDH ACTB SLC30A9 ACP1 NOP58 G6PD HSPA9 TRIM28 LCMT1 NARS1 TAMM41 PGAM5 H4C1 MYO3B AKAP8L EHD4 PDIA6 CTNNBL1 HNRNPD SNRPA1 PPP6R3 ALDH2 RTCA HNRNPM BUB3 ARIH1 MAP2K7 MIOS STRAP GALK1 NSF SEC16A ZFYVE9 GYS1 GIT1 COPA CCT2 CAMK2G MYO1B ILF3 RCN2 MAT2A AUP1 IPO4 MRPL44 RPS3A NOLC1 RPL35 POLRMT EIF3M RMDN3 FSCN1 DHX9 ALDH3A2 CDC20 CCAR2 HSPA5 DCTN5 PDXP LARS1 RFC3 VIPAS39 SLC25A12 TBCB PCBP1 NUP155 MIPOL1 ZNF281 NUB1 CLTC XRCC3 ARL13B DHRS7B POLR2H PKN2 SEC24C PCNA LRBA TIMMDC1 PPA1 GNAI3 SLC25A22 DCTN4 SLC3A2 DNAJB11 VPS13D MTCH2 GCAT GNB1L GLS SUMO2 MLST8 DTL BABAM1 SMS DIMT1 SNX9 NUP205 PPP6C MRPS28 DCD RBM14 THUMPD3 TRAPPC8 AARS2 ECHDC1 PSMA3 TECR EFTUD2 XPO1 DYNLL1 NT5DC1 USP5 CUL1 XRN1 CCT4 IMPA1 SCFD1 FNDC3A PPP1R8 MCM5 CCT7 RPN2 CNP DNAJB6 SEC13 RPL3 BCAS3 NUP93 SOWAHA SRRD ALDH1L1 LSG1 PFKL WARS1 CPSF7 NTPCR SLC25A3 EEFSEC SFXN4 SPOUT1 LIMS1 TUBB2A OGA EIF2S2 CMAS TOPBP1 FAHD1 WDR18 TUBGCP2 ATP5F1B INTS5 GNPNAT1 NR2C1 STK10 SUCLG1 RPL31 RNF14 CSTF1 ALDH1L2 YTHDF2 NT5C VPS33B SSU72 H3C15 MTREX C1QBP SUCLA2 RPL19 DDX47 SDF4 POLA2 AAMP TSFM EPC2 TAF5L FUBP1 FASTKD2 TIAL1 AP3D1 ANAPC1 PPIL4 ECT2 WDR41 PLAA ACTG1 NCAPH ACAT1 CIAO1 PFAS SLC25A1 QNG1 AGK SPR PRMT3 CDO1 TP53RK RFC5 PGM3 LYPLA1 WDR82 GSK3B LYPLAL1 SLC1A3 ASPH SKP1 PSMG1 TMEM33 TMTC3 PPP1CB SLC25A15 MRPL14 RPS14 CDC42 TCEA1 ALDH5A1 ARPC1B RANBP1 SLC25A5 KATNB1 SLK CDC16 PDCD6IP CYB5R3 IPO9 AP2B1 HRH4 RNASEH2A ARPC3 DNAJA2 NAT10 SORD CHD8 RPS8 RPL9 MRPS35 SBDS RPL24 CYC1 SSRP1 GTPBP4 CFL1 TRUB1 ZC3H4 RPS15A AP2S1 ENO1 LPCAT1 SEC31A BTAF1 FUBP3 PRDX1 COTL1 CTPS1 CLK3 SAMM50 VDAC2 ARCN1 TRIP6 DLD MTHFS MACROD1 RPS9 HSPB1 EIF4H ADSS2 SRP72 SPNS1 CDC45 TCAF1 PTGES3 H3-7 ATP5PO NARS2 ACADM GTF3C1 RPS2 TACO1 PDPR FDPS TANC1 NDUFA13 NCLN ADAR POLR3K CPS1 RPL18A IRS4 IDI1 MCM3 GATB TRIM25 EIF2A USO1 TRAFD1 MCM6 SFPQ MRPS7 GSTO1 FAF2 YME1L1 FLNC FAR1 GTF3C4 ZW10 NCAPD3 ARHGEF2 RNF40 FARSA GART IFRD1 TUBA1B RBBP5 SP1 POLR2L ARHGDIA TUBA4A WDR1 AIMP2 SNRNP200 SURF4 TUBB6 CPSF3 IMMT MSH6 ZCCHC8 RPL29 TTK RFC1 DYNC2LI1 ATM DNAJC3 KDELR2 SRP68 AAAS TIMM44 PTCD3 NUBP2 ERLIN2 NOC2L MAEA TFB1M SLC27A4 PSMD4 GSTZ1 GRWD1 HSD17B4 ARIH2 MTO1 QRSL1 NPM1 SNRPD3 CTNND1 RFC2 NXF1 RPA1 H1-10 RPL18 HACL2 COQ8A CEP170 UBAC2 ACO2 TOMM22 GTF2I THNSL1 NME3 C3orf38 KARS1 RNF138 INTS3 WIPI2 GANAB AK4 ATP2A2 SLIRP CDK12 FECH XRCC5 RPL30 L2HGDH LMNB2 RPS18 EIF2AK2 PHB1 PPM1E YWHAE RPL7A RAN SMC1A GATD3 HACD2 HLA-B NAA50 COPE MTPAP RPL28 HNRNPA2B1 PTPN9 MLLT11 NEK7 DHX29 CHCHD3 PPIL2 IK RPL11 ARRB1 HAX1 PTK2 H1-2 RBM22 DIS3 ASPSCR1 GNL3L WDR70 RPLP2 UNC45A ELOB C17orf75 ZC3HC1 NFXL1 KCMF1 NUP214 SLC16A1 TXN GEMIN6 DSG1 SLU7 WDR12 UFL1 DGKE LARP4 SNRPD2 RPS27L ACTR1A ACOT7 PTPN2 TIMM50 PSMC5 SLC25A11 DNAJA1 RPL37A DPY30 RPS23 MRTO4 IDH3A RANBP2 HBD CELF1 HADHB PPP1CC PHB2 CCNT1 CANX PFN1 AHSA1 ILF2 TUBGCP3 NVL PSMD1 PI4KA SAE1 ATG9A HNRNPK EARS2 DAZAP1 RPL38 NUCLEOLIN PPIA ASNS PELO DIAPH3 DUS2 SND1 RPL34 ZNF598 SKIC8 TARS2 PRPF19 PSMC1 PGD PDK3 COMT UROD CLINT1 LAGE3 YWHAZ POLR2E PRKAR2B ZGPAT POLR3B SSBP1 HIBCH PRPF4 SEC22B SNX27 DHRS4 UQCRFS1 RPS16 GRHPR LONP1 ZMYM2 ACADSB DCTN2 MCM4 NUMB EXD2 CAND1 AP2A2 EXOSC1 PTPMT1 PAPSS1 PITRM1 PPM1G NANS PRKACB SLC25A20 CLIC1 FABP5 MRPS15 MRPS17 PIN1 RNF113A PRDX2 ELAC2 RHOG TOE1 MKRN2 CCT5 UCHL1 EXOC4 GMPPB TPP2 WAPL EIF3F TARDBP LENG8 ARL1 FLAD1 CLN6 ABCB10 ITPA RNGTT POLR2J RAB39B ERAL1 CARM1 PTPRF NDC1 ZC3HAV1 PYCR2 MCM7 PLA2G1B MRE11 SMC2 CCT8 CPNE1 MRPS22 PPP1CA ADARB2 MICALL1 TUBB4B POLR3A STT3A ATP5F1C EDC4 RPS5 VARS1 HELLS COPZ1 INTS9 INTS13 KPRP SLAIN1 ARAP1 SMC4 CALU POLR1D DARS1 TUBGCP5 PRPS2 SLC18A2 POLR2I RPL23 HERC5 ZMYM4 MRPL39 ESD FAM76A TRAF2 SRP54 NCBP1 PFKP MRPS30 PYGL TIA1 SUMF2 SSR4 PC BUB1B HTATSF1 CBX5 FIS1 HDHD5 MRPS25 TRMT1L ALYREF SPART CSE1L ARV1 SGPL1 UCHL5 HSP90AB1 ATAD3B NUP37 BLVRA SUPT16H POLR2C PGK1 COG3 CDK13 TRAM1 YWHAQ MYH9 MATR3 MSH2 MAGED2 SMU1 EXOSC8 U2AF2 EWSR1 PSMC6 ACSL3 XRCC6 TUFM RPS4X ZBTB10 CDC73 ERBIN U2AF1 SARM1 RPS12 MRPS31 CWF19L1 NCOR1 ACSL4 MRPS23 USP13 APRT ABCF2 ACAA2 LDHA DOCK7 NOM1 VTA1 RPL17 ARF5 TRMT2B LETM1 TIMM29 USP14 PSMD3 PRPF31 PAFAH1B1 UTRN PSMC3 EIF4A1 ALDH6A1 NSUN5 ANKFY1 RPL36 CAPZA1 NKRF SAMHD1 CLPX HNRNPF POGZ COPG1 PRKCD CXXC1 DNMT1 WDR37 NUDT5 WDHD1 LDLRAP1 TARS1 CHAMP1 RPL14 GAK ADH5 SLC25A4 PUM1 PEX1 GFM2 LAS1L MTIF2 MGST3 SERBP1 NGLY1 TUBB3 MPG HK1 CDC37 ARMC6 RPS25 ALDH1B1 RTF2 HSPD1 HNRNPU RPS7 SMCHD1 SLC25A13 PNN NBN METTL13 SPG21 TRMT2A DUS3L CDIPT MTHFD1 EIF4A3 BRI3 GAPVD1 MRPL10 PMPCA AIFM1 KIF5B ILK SLC35E1 MYCBP2 ATG4B PLK1 EXOC3L4 TRMT112 AP1M1 RPN1 SHMT1 HADH EXOSC3 PDIA3 ADNP RAB7A CCNT2 SUGT1 LEMD3 LRWD1 ALDH18A1 DCK HNRNPA3 LIG3 RAB3IP CSDE1 RPL32 MT-CO2 GTF3C5 EMD NONO CDC7 C8orf82 CCDC47 GMPS POLA1 MSANTD1 SF3B3 INTS12 NOAZFP EEF1B2 TRAP1 TOMM70 KRT6B EIF3D TCP1 PYCR3 DPM1 SMN1 DSP SRPRB DBNL GNL3 MYO1C CHCHD4 NDFIP1 DNAJB12 ABRAXAS2 ADSL BCCIP PTPN1 SMC3 NDUFA10 PMPCB THOC6 RCN1 SART3 SCRIB NUP107 PDE12 SPRYD4 GCN1 CUL4B AKAP8 MRPS14 MRPS5 RPS20 CBS TUBB COPB2 SNTB2 POLR1C RNH1 RAB3GAP2 MAP2K2 ABCC1 SNRPD1 ADD1 SRP14 ATR PRPSAP2 GTF3C3 RPLP1 RPL21 RAB13 ZC3HAV1L PARS2 BCKDK PSMD10 TOMM20 TES ATP1A1 SON ALDH7A1 MOCS3 ITPR3 RPL10A FAU VWF MYO1D GRK6 FAM120A ATP5F1A RAD50 NPM3 AGPS NEK9 S100A8 KPNA3 COPB1 EIF2D DCP1A BPHL RPL27 RAB21 ALDOA EPB41L2 UQCRH PRKDC KIF11 TUBB8 LSM12 CAD PIP4P1 NLE1 MRPS21 HADHA PCCB FARSB BABAM2 KIF13B DARS2 RPL15 HK2 DIAPH1 PMM2 RUVBL2 STX18 FANCI IARS1 MFN2 RNF20 PSMC2 RPL8 PRRC2B ECHS1 PAQR4 PHF6 TRRAP ATL2 RPL35A CLUH UPF1 GEMIN4 HSP90AA1 SFXN3 CNBP XYLT2 PAPSS2 SCML2 SEPHS1 HSPA8 RPAP2 KCTD12 HNRNPH1 THOC3 ACSL1 SETD1A PPP2R1A CHTF18 TP53 HMCES DDX20 ACAT2 PSMC4 CPNE3 ALG1 DDX5 HNRNPL SFXN2 IARS2 SEH1L NOA1 PTGR3 ANK3 RRM1 STAT1 DNAJA3 RNPEP DCTN6 RAI14 HDDC2 ZFR IPO5 MCCC1 SEC23B POLR2B NDUFA5 UBE3C ACOT8 TM9SF3 RO60 TRIP13 QRICH1 ACTR3 CBR1 LIMD1 CUL5 EPRS1 PRPF6 DHX40 EIF2B1 TADA2B PIP5K1A MRPL4 PA2G4 UQCRC2 POLR1A TSEN34 VIM RPS27 PCK2 SPTLC1 HSP90B1 SCYL2 EPB41 GCLM TBC1D2B MRPS27 RANGAP1 HAT1 CTBP2 CCAR1 DYNC1LI1 OXCT1 RPL4 HACD3 ETFA MYO6 BCAP31 DRG2 MLF2 HNRNPH2 PYCR1 MDN1 MDC1 CRNKL1 VPS35 SRRT IGF2BP1 LRPPRC ATIC SKIC2 FERMT2 EIF4E PKM CDK5 NAP1L1 APPL1 KPNA6 ZC3H7A SUPV3L1 RCC1L ALDH9A1 DFFB LUC7L3 IDH3B HEATR1 YOD1 GRSF1 RBM39 SNRPF RPS15 EML4 MACROH2A1 RICTOR SUPT20H HSPA1A NSUN2 UBE2M S100A9 ABCE1 PI4KB PSMA1 HBS1L DDX21 AK6 VPS51 RPTOR LRSAM1 SRPRA RHOC LBR LARP4B NUP133 UGDH NMD3 DDX1 HLTF AIMP1 ELAVL1 EIF2S1 AFG2B FASN RDH11 TP53BP2 SRM MRPS18B RECQL PGLS MMS19 GUF1 FHL1 POLR1B ASB6 NUP188 TTN DHCR7 RPS29 RPA3 ELOC POLD2 CDC42BPB EEF1G BCKDHB CBX3 ALDH16A1 ERLIN1 RBBP4 EEF1D DHX36 UBR4 LRRC47 MRPS9 NAMPT KCNK1 AKAP1 PARP1 PDHB FBRS HSDL2 TOP1 SLC25A25 ODR4 BLM OSGEP PPIH PPM1F PARP2 DDX6 SMG8 MCCC2 ANKMY2 RPUSD2 VDAC1 BCKDHA SDF2L1 GSTCD SLC25A19 MEMO1 GEMIN5 LLGL1 ANLN AP2A1 RCC1 ERCC3 CIAO2B TXNDC5 FAM76B SPAG9 AFG2A IDH3G PRKCI FEN1 KIFBP MRPS12 KPNB1 PRKCA DHX15 DSTN RHOA DDX46 AHCY RPS3 ATP2C1 CORO1C SNRPE THUMPD1 UBR5 COX5B TBL1XR1 RPS24 AP2M1 GFM1 SEC23A PUS1 POLR2A TTC27 HEATR3 P4HB ABHD14B SDCBP STOML2 PKN1 DRG1 CCT3 MICOS13 COPG2 IMPA2 DDOST PSMG2 PDLIM5 PSMD2 EIF4G2 RARS1 CEPT1 KIF18B YBX1 AKAP11 ATAD3A AMOT JAK1 RPL22 CRTAP CDC27 THOC5 RFC4 HSD17B7 RPS6 SLC1A5 TUBA1C MSI1 SERPINI2 RTCB TOR1AIP1 VCP KIF2A IDH2 RARS2 RPL5 OTUB1 MAP4K5 SMAD4 DYNC1I2 AFDN OCRL DDX17 AGL MRPS34 RPS11 HSD17B12 MRI1 PRDX5 SEC61A1 THEM4 SDHA ACAD11 NCKAP1 RPL12 TXNDC17 NAA35 SPTLC2 DPF2 NSUN4 DOCK9 FAM53C RUVBL1 ACBD3 RPL13 DYNC1H1 MSTO1 PGP HNRNPC CAPN1 ORC3 STXBP3 KYAT3 DCAF7 RPL23A RPS17 SENP3 AARS1 PRPS1 ZBTB40 POLD1 DDX49

Column: 41598_2017_16695_MOESM2_ESM.xlsx-MEX3B_adapted_AP-Gene_names
Caption: AP, we analyzed its ability to identify the interaction partners of the well-characterized RBUL PRPF**1**  Supplementary Table 1
Genes (1340): DNTTIP2 ATP5F1B DDX50 MAGED1 MTHFD2 MYH9 RPS25 MRPS6 HNRNPUL1 EIF4A2 FAR1 DIMT1 REPIN1 RRS1 RPUSD3 ATAD3B MRPS22 ACTL6A FIP1L1 URI1 HNRNPH2 DAZAP1 ATP5F1A YWHAB LARP1 MRNIP KIF13B RBM15 DLGAP5 THOC5 HELZ2 RAD50 PRKCD GTF2H3 SBDS RRP15 MRPS16 DBNL ADCY10 COPE HNRNPH3 POLR2B MRPL14 RPL10 VARS1 TFAM PGP PCK2 STXBP3 RHOG FUS YTHDC1 THUMPD3 MCM6 SF1 PCBP1 DIS3 TES MRPL10 PSMA1 NONO PPP1CB CLK3 TM9SF3 EIF3F YME1L1 MRPS7 TNRC6A PARD3 DDX24 VPS35 DCAF7 PSMC6 PSMC3 SACM1L TAF15 UTP15 MRPL46 PSMC4 HMGA1 MAGED2 UHRF1 SERPINH1 POLR1B ACLY KRI1 TARBP1 UPF1 PWP2 ITPR3 AP1M1 PURA SCRIB SRPK1 NTPCR ELOF1 TOP3A NAP1L1 MYO6 HNRNPL AHCY PPM1F DHX57 RPL29 MSH2 MDC1 NDUFS1 INTS9 DHX37 ETFA MRPS14 SCFD1 CTPS1 CPNE3 SSRP1 AARS2 ACAA2 RARS1 DYNC1LI1 FAT3 MELK WDR12 EPB41L3 SSR3 PPIH DHX29 RPL37 MRPL55 ESYT2 WRNIP1 SMC4 PGRMC1 PGAM5 PKN1 CDC20 TMED10 LMNA NUP188 CPSF3 PES1 SNRNP200 GLYR1 GYS1 BUB3 DLAT CSTF1 DSP SLC1A5 HTATSF1 RAB7A PARP1 DPY30 SPTLC1 DNAJC19 EEF1G SRSF1 HNRNPF COX5B LARP4B ZNF592 BAZ1A TRAP1 MRPL12 RPL24 CLK2 PIH1D1 KIF5B RPL19 PPA1 MRPS17 MRPL47 RPL7 MRPL9 EFTUD2 ATAD3A POLRMT POLR2C PLK1 UBTF IK CASC3 EIF4E MRPL17 IGF2BP1 CDK12 RNF40 CBX5 KYAT3 TUBB6 WDHD1 RPS27 OBI1 VAMP7 TIMM50 SFXN3 DPF2 STRAP RPS14 DDX41 ZNF598 CTCF STIP1 GSTO1 HSP90AB1 C8orf33 AKAP1 SAFB SUGP2 LDHB POLDIP2 H4C1 GNL3L ASPH ZNF346 MCM5 DDX47 MIF PNKD PSMG2 PDXP STRBP SF3B5 NOL9 SRP54 ARPC1B TMX1 PLEKHA1 DYNLL1 DNAJA2 IARS1 DDX17 NDUFS7 ZC3H4 PPIA GRSF1 SSR4 SF3B6 PITRM1 TP53RK BCAS2 HIGD1A FECH TBL3 SND1 HNRNPC H3-7 GART PIP4K2C MLLT11 CDK13 XRN1 ABRAXAS2 RPS18 PMPCB EIF6 GFM1 JPH1 ARPC3 PFKFB3 RBM39 RPS3 PABPC4 DIAPH1 UTP14A MRPL40 SNRPD2 MATR3 CSE1L SF3B2 GATD3 PPP2R1A AK2 PDHB AGL ACSL4 ARHGDIA AGO3 RPL32 DDX55 ATXN2L RAB13 ZC3H7A MAP7D1 NHP2 RPA1 RFC1 EEF1D ERI1 MTF2 PDE12 NOLC1 RPS12 ASCC3 LETM1 MT-CO2 MSI1 BCKDHB AIMP1 RPS11 ACAT1 DNAJC16 PYCR2 TRAM1 GNL3 PDIA6 NDUFA10 ACAD11 PDCD11 UBXN1 PKM TOR1AIP2 POLDIP3 DHX36 TIMM29 GFM2 KIF1B RPTOR ZFC3H1 TRA2A MACROH2A1 PBRM1 NDUFS3 CLPB MPRIP CPSF6 BCKDHA AKAP8 ACTR1B SUCLA2 EBNA1BP2 METAP2 ZMYM4 MRPS35 PDS5B EXOC1 FLNC SCAMP3 ARIH2 CCDC83 DDX28 SRRT RPL36 AP2M1 MAGOHB PSMG1 RPS17 HSD17B10 MRPS25 NOS1AP PSMC5 LSM14B ABCE1 SEC31A WDR3 RPS2 OCRL RPL18A SLC16A1 THAP11 WDR1 SEC13 GOLGA4 MRPL41 SMARCE1 HSPB1 SLC25A1 PPP1CC LTV1 MTHFD1L ALDH5A1 NDUFA13 TUBA1C PSMD10 SETD1A RPL8 ALDH18A1 SF3A3 SRSF7 SRSF5 SAMHD1 PYCR1 MRPS12 PHF6 TRIM4 ZC3H8 RPL18 TSPYL1 ZNF326 PPIL4 POLR2H COPB2 POLR2E NKRF TRIP6 VDAC2 TXN ANKHD1 ACTR3 MRPL15 MRPS9 NOP16 EMD UQCRC1 CHCHD3 VCP RPL30 RALY YARS2 DLD PSMC2 RPL22L1 TUBB2A FHL1 TARS1 DCTN4 G6PD YTHDF1 PCNA NPM1 NUMA1 TACO1 MAT2A NUP214 NOP56 MLLT10 STT3B RRP12 H1-3 FLNA H1-10 MCAT PRKDC LMNB1 RMP64 SMARCA5 PSMD2 HNRNPM BBX DPM1 H2BC26 POLR1A PCID2 TIAL1 SEH1L TRIM71 NSF HMGN2 ZMYM1 FTSJ3 MMS19 NOA1 SUPV3L1 ACAT2 SNRPE CCT3 HERC5 MRPS34 SMARCAD1 THOC2 RPS5 TM4SF4 MIS18A LSG1 CENPC TRMT1L ZNF281 ATP5PO STAU2 SFN MYH10 RFC5 NEK9 RNF20 TCERG1 ERCC3 SLK BCAP31 MRPL45 DAP3 ARV1 PRRC2C RNPS1 PRPF8 SSB AIFM1 EEF1B2 ACO2 ZMYND8 DHX15 MRPS26 CHAMP1 RNH1 SUCLG1 MRPL33 POLR1C PRRC2B RPS29 LAS1L OTUB1 ACTR1A ATP5F1C CXXC1 KIFC2 ATP1A1 ENO1 RPL9 LEMD3 MRPL58 TPR CCT5 MRPS18B RPS6 CDKN2A CLTC GNB1L SPTAN1 PRKCI CPNE1 PRPF6 NUCLEOLIN PDCD6IP COMT CCT4 SLC3A2 G3BP1 SLC25A11 AKAP8L MRPL1 WARS1 NXF1 ATP5IF1 MRPL19 MOV10 NAF1 GADD45GIP1 DDX52 DYNC1H1 KIF23 PRDX2 SAMD1 PRPF4 USP7 CPSF4 RPL22 SLC27A4 COXFA4 CAMK2G CARS2 CCT8 SLC30A9 H1-2 RBM34 HNRNPD FARSB CCT6A DARS2 SENP3 PA2G4 IDI1 SECISBP2 SLC25A5 PGM3 PHF5A SMC3 SF3B1 RPL23A MCM10 RPL7A HK1 KTN1 CLN6 SYNCRIP RPL21 ITPA IGHMBP2 MTPAP PLRG1 EIF4A1 MRPL53 AGAP3 PRKRA GUF1 GNAI3 DHRS7B AGO2 EEFSEC DDX39A CDC5L GCLM PNN SPOUT1 ZFP36L2 SP1 GPATCH4 HSPA1A CNP NMD3 ZCCHC3 ZNF460 NUP155 THOC6 LPCAT1 TUBB8 NIPSNAP1 ALDH2 JUN TECR RCC1L FEN1 ZC3H7B TAMM41 GNL2 SLX9 AFDN HELLS PYCR3 HSD17B4 ARCN1 MEAF6 RC3H2 SMU1 RPL5 RPAP3 HBS1L GZF1 MRPS11 SNRPD1 RRBP1 RPL35 SGPL1 YWHAQ ADSL RPL10A TBL2 SRM EPB41 KIF18B SPART MRPS24 RPS27L ABCF2 DNAJB6 IGF2BP3 VDAC1 EEF2 AP2S1 HSDL2 ADSS2 CMAS POLR3A TSLIG3A RECQL RPL31 LSM12 H1-4 RPL28 FAM76B PABPN1 KCMF1 DCTN5 EIF2D CS NOP14 TRMT2B PLCD3 NUP107 HSPD1 PHB1 TRMT10C SRPRA MRPS31 TSLIG3B ACTG1 KHDRBS1 EIF4G2 PFKL MRPL24 MRPL43 CDC27 U2AF2 DDX23 MPG WDR82 MRPL21 RPL7L1 AIMP2 PARP2 ADAR NANS DDX27 PELO RPN1 DLST ZCCHC8 CLIC1 ABCD3 COPA SEC61A1 SRSF3 KPNA3 SRP14 PPAN RNF2 CORO1C RPL23 PFKP RPL34 EIF2S1 TOP1 SRSF9 PTDSS1 ILF3 MYO1C APOBEC3F FUBP3 HNRNPDL CACYBP COPB1 PGLS NUP93 EIF3A SUPT20H ARL1 SF3B4 HNRNPAB C1QBP RPLP2 SLC25A6 SMN1 RBM4B EIF4A3 MTREX RPL13 XRCC6 ERH ZMYM2 NSUN4 MRPL28 TAF6L HAX1 EXOSC10 SNRPA GSTZ1 FAU NGRN FARSA RPL26L1 MRPS18A AGPS CBX4 SLU7 MACROH2A2 WDR6 UQCRQ MRPL57 DDX5 NOP58 MRPS27 CAD RBAK HSP90B1 RCC1 CEPT1 CBX3 RPL3 ALYREF SLC25A12 SRSF2 PRPF3 CPSF7 TMEM33 KIF2A COPG2 SMARCA4 CDIPT ATP6V0D1 MRPS23 TWNK RBM45 ZC3H11A MRPL4 TARDBP MCCC1 SNX27 SFXN1 ELOC RPL14 LRRC47 HSD17B7 MRPL13 TNRC6B RBM42 MAPRE2 U2AF1 WDR46 MRPL16 SON RPN2 OXCT1 CAPZA1 YBX1 LARS1 PFKM RPS24 MYEF2 DSG1 EIF4G1 MARK2 CHP1 SDHB DUSP11 RPS8 YWHAZ TMEM43 FDPS KPRP PPP6C DDX6 NFXL1 SBF1 TP53 MRPS33 PLAA HDHD5 LUC7L3 RPS19 UBE2M MRE11 RPS16 RPL37A ADNP RABL3 TCP1 NCLN ANKFY1 NIFK HSP90AA1 SLC25A24 MEX3C MRPL2 USP16 SINHCAF GANAB HLTF TUBB4A KPNA6 ACIN1 TDRD3 NAT10 MRPS2 FAHD1 YTHDF2 NOP2 DDX39B RCN2 TRUB2 FASN RPL27A BRIX1 FBL MRPL42 WDR36 GTF3C4 NSUN5 CCNT1 TADA2B CHD1L RPL4 ZC3H18 CALU MARS2 SUPT16H SNTB2 C8orf82 MYO1B BOLA2 CLPX PHB2 MCM7 MCM4 ASNS EXOSC9 C1orf226 ZNF689 MRPL48 INTS7 CPSF1 RPS15 MRPL44 RANBP1 GTPBP6 RBM14 LRRC40 SLC25A19 CDK5 ACAA1 BLM MRPS10 TXNDC17 CCDC124 PUM2 CCDC47 METTL13 RPF2 EXOC4 MRPL23 STXBP1 PRPF31 DDX51 CTNND1 U2SURP CDC37 TIMM44 MRPL38 CHTOP DNAJB11 WDR70 KRR1 PISD CASP7 EIF3D NARS2 CRNKL1 IDH3A DDX46 SUGT1 RUVBL1 GSK3B SLC35F3 EWSR1 DDX21 SURF4 TMPO SSBP1 SNRNP70 FAM76A TUFM MKRN1 EXOSC1 NPM3 MRPL52 MRPS21 EXOSC3 RRP8 TRIM25 UBAP2L HNRNPU NOM1 SLC25A13 XRN2 DARS1 GTPBP1 RTCB MANF PIN1 SFPQ CBR1 IGF2BP2 ZNF687 GMPS EIF2S2 TUBB MYBBP1A POLR3B CENPV NACA PDHA1 POLR2A RPL6 NUFIP2 ERLIN2 DDX1 MRPL18 DRG1 SLTM C1orf35 MRPL20 MEMO1 PPIG TOP2A YWHAG TOR1AIP1 SPTBN2 SRP68 YWHAE GATB RPL27 PPP1R8 VTA1 MID1 RSL1D1 PARS2 THOC3 UTP4 HNRNPA3 RPL17 MTA2 DDX56 CLINT1 ZNF638 MRPS5 GCAT TIA1 TOP2B RPUSD4 HADHB POP4 TOE1 PYGL PCMT1 CCNT2 ECHS1 RTCA KIDINS220 YTHDC2 IDH2 TRIM28 RAN PDK3 SELENOI GTF3C3 ERLIN1 SDCBP PTCD3 SMC1A GLS FTSJ1 PSMA5 EIF2AK2 MRPL11 DCTN2 MRPS28 RHOT2 RBM7 RPL38 PGK1 GTF2I ERAL1 ELOA UTS2 CKAP4 NBN UQCRH RFC4 FUBP1 ARPC1A DHX16 CAND1 LYAR RPS7 RPS9 XRCC5 PRPF19 RPL12 RCN1 MCCC2 EIF2B4 ADH7 IARS2 MRPS30 MMGT1 MRPL49 NARS1 VPS26A MTERF3 EIF4B POP1 IDH3G HSPA8 TRRAP KIF11 PSMD4 DHX40 CSDE1 PKN2 WDR18 MRPS15 PIP4P1 ECT2 LIMD2 COPZ1 ERP29 UCHL1 DUS3L NSUN2 SRSF11 LBR DDX49 EIF2A CSRP2 MAP4K5 H3C15 SEC22B RRP1B MCM3 YY1 TOMM20 ATAD1 MEX3A HACD3 RPL15 DNAJA3 PUM1 DHX9 RBM15B ACP1 MSH6 COL1A1 COX6B1 H1-0 JAK1 ATP5PB NFX1 HADHA GTPBP4 GSTCD STX18 UQCRC2 GRHPR COPG1 PAFAH1B1 RPS15A ZC3HAV1 ME2 MINDY4 LARP4 PRP4K SEC16A SART3 MKRN2 AFG3L2 MTDH RBM8A REXO4 LMNB2 DNAJA4 RUVBL2 MTIF2 YBX3 MAZ ALDH1B1 STOML2 MRPL50 PGD HSPA9 MRPL39 TRIM56 WDR33 ALDH1L2 MTHFD1 IRAK1 HACL2 SNRPD3 GRN CCAR2 ALDH9A1 HNRNPR EPRS1 IMMT CAMK2D RPS20 TRIM32 CTPS2 DSTN MRPL51 HSD17B12 MARK3 PFDN2 GFPT1 ACSL3 DNAJA1 CCT7 DDX18 PTGES3 TMEM11 UTRN PFN1 SARNP PFAS TRUB1 AP2B1 TSFM BMS1 MEX3B NDUFA8 PDIA3 SLIRP SFXN4 CIAO1 SQSTM1 ACTB PIP4K2A RPS4X FAF2 LENG8 KPNB1 NAA15 EIF4H ECHDC1 ZGPAT SMARCA1 RPLP1 MRPL27 RIOK2 P4HB RPS13 MDH2 NDFIP1 CANX IRS4 TLN2 FXR1 ELAVL1 GRWD1 AP3D1 SF3B3 GTF3C5 ARHGEF2 TUBGCP3 ZBTB21 RO60 RPS23 G3BP2 DNMT1 BPHL UNC45A RAE1 GMPPB STAU1 DDX10 CAPRIN1 HUWE1 KATNAL2 RBM28 PHGDH CBS CCT2 RPS3A UPF3B SERBP1 SRP72 WDR75 KARS1 SETX PLCG2 SLC25A3 THNSL1 HSPA5 PI4KA NEFM RANBP2 RNF138 CYB5R3 YWHAH MRPL22 ACADM TUBB4B SMC2 VIM HNRNPA0 MGME1 NCAPH HNRNPH1 MYCBP2 PUS1 ATXN2 FMR1 USP39 HNRNPK GTF3C1 NAMPT FAM120A ATP2A2 RPL11 ACOT7 RPL35A POGZ IDH3B ZMYM3 SORD DHX30 NUDT5 DHX38 HELZ SEC24C TRA2B CNBP LRPPRC ACOT8 MKI67 CBR3 SDHA RPL36AL PPP1CA PTH2 ZC3H15 MRI1 CFL1 MRPL37 MRPL3 AAAS PRRC2A LUC7L2 HNRNPA2B1 ILF2 PAPSS1 GNB1 SAE1 TUBB2B SNU13 GAPDH SLC25A4 RAB21 EXD2 RFC2 ALDOA TARS2 AP2A1 CAPN1 DNAJB12 MYO1D DNAJC3 FASTKD2 SLC25A22 ZFR CYC1 ZC3HAV1L DNAJC7 NVL DKC1 NOL7 AP2A2 CKB LONP1 PSMC1 ACBD3 SPG7 ELAC2 SNRPA1 HP1BP3
